Source: Rummagene, which extracts columns of genes from supplementary tables. Genes are given as human symbols even where the study used another organism, and not in the table's order.

Genes (14): SOX2 SLC28A3 TWIST1 CDH1 ABCG1 ABCG2 SNAI1 PROM1 L1CAM ABCB1 SNAI2 CD44 GAPDH SLC29A2
Column: 41388_2020_Article_1289.nxml--Gene_symbol
Caption: according to the manufacturer’s instructions. The list of utilised primers is depicted in Table **1**  List of the primer pairs used in the SYBR Green Quantitative real-time PCRABCB1ABCG1ABCG2CDH1CD44CD133CNT3ENT2GAPDHL1CAMSLUGSNAIL1SOX2TWIST1TGF-β1

Paper: PMC7239770
